Gene lists read by software from the paper's tables and supplementary files (Rummagene). Names were converted to human gene symbols, whatever the organism studied; row order is not kept.

Genes (7): MSH2, DCTD, DCK, TK1, MLH1, TYMS, RRM1
Column: v1.xml-Table_1-Gene

Genes (6): MLH1, MSH2, RRM1, DCK, TYMS, DCTD
Column: v1.xml-Table_2-Related_gene

Paper: PMC3091819
